Gene lists read by software from the paper's tables and supplementary files (Rummagene). Names were converted to human gene symbols, whatever the organism studied; row order is not kept.

Genes (14): SEC61A1 CLEC9A CTSS RAC2 WDFY4 TICAM1 RAB11A SYK MYD88 SEC22B CYBB RAB43 RAB27A PPT1
Column: v1.xml-Table_1-Factor

Paper: PMC10931539
